Paper: PMC11550462 (part 1 of 3)
Source: Rummagene, which extracts columns of genes from supplementary tables. Genes are given as human symbols even where the study used another organism, and not in the table's order.

Column: 41598_2024_Article_78580.nxml-Table_1-Gene_symbol
Genes (25): NUCB1, COL3A1, ABI3BP, FBLN7, EEF2, TNC, COL9A3, CHI3L1, EFEMP1, SQSTM1, COL16A1, TPT1, LCN2, RPL17-C18orf32, COXFA4L2, SERPINH1, COL9A2, GEM, CDO1, LTBP1, NT5E, BGN, AEBP1, SPARC, CILP2

Column: 41598_2024_Article_78580.nxml-Table_2-Gene_symbol
Genes (25): RPL4, BGN, FMOD, SPARC, PRELP, EEF1G, RPL8, RPL23, RPS20, ACAN, RPS27A, TPT1, COL2A1, RPS3, COL3A1, ECRG4, AEBP1, LCN2, RPL10, COMP, RPL5, RPS8, CILP2, EEF2, RPL6

Column: 41598_2024_Article_78580.nxml-Table_3-Gene_symbol
Genes (24): ECM1, F13A1, COL1A2, MGP, AKR1B1, TIMP3, MT2A, SOD3, TRPS1, CEBPD, EZR, PLXDC2, HNRNPA2B1, SEMA3D, RTN4, ACSL1, PRRX1, KCNA6, TNFRSF1B, CAPG, LUM, ACTB, CYP1B1, MT-CYB

Column: 41598_2024_Article_78580.nxml-Table_4-Gene_symbol
Genes (25): CFL1, FLNA, SOD3, HNRNPA2B1, ANXA2, CTNNB1, MT-CYB, COL1A2, CCDC3, SAA2, ANTXR1, ACTG1, PRRX1, ECM1, LTBP2, HSPA8, LUM, MMP3, ACTB, CRISPLD2, CRYAB, CYP1B1, MMP13, CAPG, ACSL1

Column: 41598_2024_Article_78580.nxml-Table_5-Gene_symbol
Genes (25): TMEM119, CNN2, PALM2AKAP2, UBE2L6, CRABP1, LIMA1, VWF, MMP2, FBLN2, CD93, PLEKHO1, THY1, PECAM1, COL1A1, NFATC4, COL4A2, COL18A1, MYO1B, PLVAP, ANPEP, TAGLN2, LGALS1, GPNMB, FSCN1, POSTN

Column: 41598_2024_Article_78580.nxml-Table_6-Gene_symbol
Genes (15): LNPEP, FIBIN, CILP, FUT8, STC2, CRISPLD1, CALR3, ATP6V1B1, CHRDL2, SEMA3E, RSPO3, OVOL1, MMP16, ENKUR, NXPH4

Column: 41598_2024_Article_78580.nxml-Table_7-Gene_symbol
Genes (25): FLNA, AEBP1, COL1A1, THBS1, IGFBP5, COL3A1, COL1A2, ACTA2, ACTB, COL11A1, TPM1, TAGLN, ACTG1, TPM4, FSTL1, MYH9, LMNA, TNC, COL6A1, COL5A2, COL5A1, CALD1, SPARC, VIM, FBN1

Column: 41598_2024_Article_78580.nxml-Table_8-Gene_symbol
Genes (25): VIM, AEBP1, COL4A2, COL5A2, TPM1, COL1A1, MYH9, SPARC, TPM4, LMNA, COL4A1, COL5A1, THBS1, FBN1, COL11A1, CALD1, COL3A1, SFRP2, TAGLN, IGFBP5, IGFBP2, COL1A2, ACTB, FLNA, ACTA2

Column: 41598_2024_Article_78580.nxml-Table_9-Gene_symbol
Genes (24): HAPLN1, SAA1, SOD2, LCN2, SPP1, MT-CO3, FTH1, RPLP0, MGP, DCN, ACAN, COL2A1, FN1, MFGE8, COMP, TIMP3, RPS2, FMOD, FTL, PRELP, CLU, CTSD, GAPDH, TPT1

Column: 41598_2024_Article_78580.nxml-Table_10-Gene_symbol
Genes (24): ACAN, SPP1, MFGE8, LCN2, CTSD, FN1, CCDC80, MT-CO3, SAA1, MT-ATP6, COMP, HTRA1, GAPDH, SOD3, FTH1, CLU, TPT1, MGP, CYP1B1, NBL1, SOD2, DCN, RPS2, FTL

Column: 41598_2024_78580_MOESM1_ESM.xlsx-Sheet1-GeneName
Genes (1529): MTSS1, ARHGEF5, SLC8B1, ATP1B1, SH3GL3, RAD1, NEURL1, GALNT1, RASD1, SYNC, JPT1, RHOQ, DRAM1, ASPHD2, DLG2, RHBDL1, ST8SIA1, MGLL, NDEL1, WDR90, TTPAL, LTBP1, EFNB2, C19orf38, TPRG1, GLDN, COL7A1, ZNF667, SCLY, SLC12A8, PTPRZ1, THBS3, TMCC3, BDH1, RUSF1, CLEC3B, ITGA8, GPRC5D, DNM1, ADPRM, FAM222A, ZNF514, AMBRA1, HSD17B7, GRHL1, RRP1, DNASE2, BKGD, RSRP1, NAAA, SPRY2, TAS1R1, IPO13, SP7, CDC20, OGN, GPR75, SKAP2, TMEM220, BAZ1A, SLC30A1, SERINC2, SELENOH, FAM53B, GPRASP1, ME2, MACROD1, LBH, SLC6A17, TRABD2B, ACTMAP, NDUFAF4, SLC49A3, SNAP91, ACIN1, PTPN22, MMP23B, TMEM63C, SMC2, RPUSD3, ZSWIM5, FLNC, LUM, ACAT2, AQP5, MAP3K14, CA5B, KCNK12, SPARC, ATP10A, BMP7, SRRT, COL1A2, LAMB1, CYP1A1, CCNB1, PROM2, GRAMD1A, NPR3, ADAMTS4, KLC4, DLGAP3, DHX9, PTPN3, LMOD1, SCN2B, AGPAT3, WSB1, DIPK1C, ZC3H12C, ARHGAP20, USP18, MYD88, DNER, NEK2, SPICE1, THEM6, PYGB, CENATAC, MYO1E, DUSP8, LRRC8E, CCDC160, TMEM143, TMEM243, ALDH5A1, CEP112, SH3PXD2A, GFRA3, ING5, ZNF684, DEGS2, BORA, KRT14, SORT1, TOMM34, DEXI, ATP1B2, BICD1, OSR2, SHISAL1, RASSF1, CPE, FGF9, CTPS1, DOC2B, CXorf38, ZNF365, TTC27, UPP1, CLMN, ARRDC4, SPHK1, SULF2, TIMP4, AKIRIN1, PTPRM, LPCAT3, LGI3, SERPINH1, SLC16A9, CYP1B1, ENKUR, EEIG1, ABLIM1, ACOT7, ZNF277, ARPC5L, OPLAH, POLH, TCEA3, IGFBP7, DLL1, NOL6, C3orf18, IRX1, PAPSS2, ADAMTSL1, BCL2L14, SYCP2, NDUFA6, PCDHGA3, MC1R, PPM1L, KMT5C, PGAP4, GGCX, BCO2, IL2RA, RASSF5, ECM1, LMBRD2, URB2, SELENOP, RND3, C1QTNF4, DPP9, SORD, TGFB3, FGF12, NTN1, IL17RD, ARMCX2, NT5DC2, HOMER2, PGM2L1, RAB3A, GABARAPL1, SLC6A9, GLIS2, LRRCC1, NEIL3, GPM6A, PIMREG, SNX19, SDC2, SLC60A2, TMC8, CDC42EP5, ANKRD44, MFSD12, SLC40A1, IP6K2, AKR1B1, PPM1J, ZBTB39, PTHLH, ARC, USP2, MTBP, SORBS2, DDX39A, DCPS, MAPRE2, TINAGL1, NPNT, ABCB9, POMGNT2, ZFAND5, LRIF1, AMIGO1, FSAF1, NPM3, GFAP, PTGS1, MATCAP2, FZD1, IGFALS, CEP43, TMEM100, EPHA1, ELAVL4, BHLHE41, MYH14, SRGAP1, LETM1, CECR2, ODF2L, SYNGR2, TSPAN6, FOSL1, AFDN, ADI1, METTL17, VSTM4, IGSF3, MYL9, PCDHGB4, HSPA4L, SRSF6, C8orf48, MRPS12, RYK, MESP2, IFI44, COMT, GNAI1, LGALS1, KLF11, MEOX2, ENPP5, GFPT2, RAPGEFL1, SEL1L3, MT2A, PRAM1, RFX5, STK17B, PRSS23, SLC10A4, PHYHIP, CCN2, NEBL, PMEPA1, ITPK1, AGT, XG, TMEM144, TGFA, CGAS, RBFOX1, KCNS3, SLC37A1, SDC1, JPH1, EIF3D, GGA2, PHLDA1, DYNLT4, NEFH, SPSB4, HACD3, DNAJC19, MGAT3, ADAM10, ODAD3, AMOT, SRPX, RNPEP, FSCN2, KBTBD8, ACSL1, RTN4R, ING2, MYOC, ABCF2, DOK7, SH3YL1, CLCF1, ADAM15, LMF1, ITFG2, SQLE, LAMA5, NCAM1, AP5B1, ACBD3, C2, ADGRG6, MST1R, CNTN3, METTL1, LTF, LFNG, MATN3, PLCL2, PAQR7, CPXM2, ENKD1, NAGPA, L3MBTL2, ARG2, SCARB1, LAMC3, SPRY4, ZMYND10, PRKD2, ZNF609, LHX2, SLC38A6, TNFRSF1B, LSAMP, ATF3, PPP1R10, ENTPD3, TK2, EPB41, SERTAD4, COL3A1, RANBP17, RAB11FIP4, DAGLB, PRR5, ALS2CL, CDC42EP4, WDCP, KCTD12, DACT1, TGFBI, AOC2, GGH, GINM1, METRNL, CYCS, BAG2, GASK1A, NXPH4, SPTLC3, LIPT2, CEACAM16, MTMR14, VWA5A, CGN, DEPDC1, GDE1, PJA1, SLC22A15, PUS7, TRPM6, KLRG2, SYNPO2L, SYP, LGR5, SCX, SLC16A11, TIA1, HSPBP1, FBXO44, SLC8A1, ANLN, CDHR1, GSC, CENPN, APCDD1, IER3, CLTRN, MAP2K6, CCND2, CTNND2, SLC25A39, SFXN1, CGREF1, WLS, HSD17B13, KCNK6, PDE3B, CD247, LRP6, NPR1, EFS, WDR4, PRRC1, RHPN1, BLTP2, LDLR, DKK1, TMEM67, SIAE, HMGCR, KLF5, GRIA4, ABCG2, MVD, NR4A3, FCMR, TM7SF2, DGAT2, TNFRSF12A, NQO1, SLC25A43, PLCD3, HBQ1, LIFR, ZNF385A, ZBP1, IRS2, CHCHD10, SH3GL1, CMTM5, YBX2, PER1, RPL9, ENTPD5, PLXNA4, HES1, P3H2, DHCR7, SLC2A5, MICALL2, HSF2, PDGFC, LAT2, NYAP1, GNA14, APP, NGF, CHAC1, SVIP, OAS2, PANK1, KIF17, WDR37, VWA7, GBX2, SLC2A6, PDE10A, PUS1, MT-ATP8, BBS10, ABCB8, CBLN3, FGF2, EIF4A2, DMD, CCDC137, LRRC31, C1orf116, RGS22, GPA33, RTL5, NIP7, RTN4, SLC5A10, ANGPTL4, WNT11, FOXF2, RAB32, MCRS1, SH3BP4, PTPRU, MT-CYB, GNB5, PDLIM4, ABHD15, SLC25A34, COXFA4L2, KCNA6, ERAP2, CA9, FBXO9, KIAA1755, RNF145, DIP2B, ALOX15, RAPGEF3, RECK, PRDM1, CCKAR, BCAM, ACSM3, ADAMTSL5, OPRK1, NCK2, ZFHX3, PAPLN, HMGCS1, RIPOR3, TGFB2, RTCA, RNF157, ASB1, STXBP6, ZNF185, DHCR24, GDNF, NUMBL, LINGO1, ERBB2, SNX20, BEX4, GCAT, STXBP2, RRAGD, SLC25A25, RUVBL1, BRPF3, CLK3, SERPINB11, LGI4, CHDH, MATN4, KLHL29, TNFAIP8, MAP3K9, ZBTB3, TYRO3, SAT2, SLC35A3, STX10, NRN1, ARHGAP42, COCH, TLX1, MAP10, MX2, MON1A, GAR1, OTUB2, PPP1R12B, KIF20A, SPIRE2, ZFPM1, PRRX1, CUBN, CELF5, ZNF697, CIDEA, PTPRG, ESM1, ICAM1, RNF144B, NACC1, SERPINB7, FSCN1, GADD45B, HERC5, KRT80, CEMIP, TLX2, AMOTL2, PAX1, IGSF8, SYTL1, C12orf75, USP53, POLD2, PARP16, YDJC, PKIA, DIDO1, AEBP1, PITPNM2, SATB2, CPT1A, MARVELD2, CALD1, FGFRL1, CARF, GATA6, TMEM132A, AGAP1, BRINP1, MPDU1, CTNNBIP1, PSTPIP1, SH3GL2, SLC43A2, SPPL2B, FARP1, RPUSD2, LVRN, FARS2, CLYBL, FJX1, PAK3, CDCA7L, PARD3B, TWNK, GSDME, DHX35, ELMO3, BRSK1, TLE5, SAMD11, MEDAG, ASAP3, ATP8B3, SLC66A3, PURG, CCDC14, NRIP3, NOD1, ACKR3, GLRX2, MED12L, NPC2, DOCK9, DNPH1, GOLGA4, HSPH1, RAB3IL1, CERS6, C1orf53, CA12, RASGEF1C, TLR4, KCNQ4, ERMARD, FXYD1, APRT, SMPDL3B, TYSND1, SOX4, SCN1A, SHPRH, PIK3R5, ZNF692, SLCO4A1, MORC4, SLC46A3, PRIMA1, PBK, MRPS6, PPFIA4, BEST1, LEPROT, ICA1, SRSF7, LHX9, PODNL1, TMEM145, ACTRT3, RIMKLA, MVP, ABI3BP, CITED4, SLC1A1, ARMC1, BHLHE40, HRH1, ARHGAP24, FADS2, SYNGAP1, ADGRD1, PIGM, ALDH1A3, BCAR3, HERC6, PRPF40B, EZR, ZSCAN25, BLVRB, CRYZ, CDK18, TTYH2, DHX58, MMS19, PRDM16, PRR7, COL26A1, YPEL2, YEATS4, TOP3B, MAPDA, GPC4, MAP1B, GRHL3, MECOM, LDHD, FGL2, ZNF565, TIPARP, MTMR11, ERCC6L, ABHD1, ADAMTS5, SKA3, SLCO3A1, SLC9A7, MFHAS1, CYP27A1, SNAPC5, FBLN1, ANKS6, CPZ, DUSP6, HBEGF, CYB5B, RPL17-C18orf32, ZNF354A, CHST2, PPP1R3B, IGDCC4, CYP51A1, GDF6, THOC1, EREG, SLC27A3, FUS, C19orf81, MAOB, SLC39A8, RAB27B, FLRT3, VRK1, SLC25A13, REM1, ELAC2, ZNF619, ENDOG, BRMS1, ETV4, SLC39A2, PLAUR, ARHGEF16, TMEM158, ARHGAP1, TMEM201, SNTB1, ENGASE, DLG4, SLC16A3, EEF2, ZFP36L2, CDYL2, HSD17B12, MIGA1, NCKAP5L, GYPC, PDGFD, PIM1, CDS1, S100A2, IQANK1, NBEA, KCTD21, PLAU, CCNJ, CDT1, NCLN, SUN1, METAP1D, SUV39H1, GPC3, NLK, MNS1, TWIST1, SAMD9, ATP6V0A2, GPR63, IQSEC2, FOSL2, LPL, FAXC, CCDC107, SLC1A4, CTIF, CCDC186, FBXO5, RASL12, PRSS22, ENDOV, TLE2, ANPEP, CHN1, CLDN19, ACSF2, HCFC1R1, HIRA, CISH, XKR8, DEUP1, PGP, HIF1AN, MISP, SMARCA1, FBLN2, C8orf88, TMEM106A, FAM131A, SEMA5A, DUSP10, SYK, EBF4, SRSF1, BBOX1, CNTN1, OSBPL6, CEBPD, UBE2QL1, FZD5, AMPH, TRH, CRABP1, CABP7, TUFT1, EPDR1, S1PR3, SLC15A3, SGSM1, MAB21L3, KRT5, EBPL, DGKH, MYO6, CLDN4, FAIM2, PCDHGA2, C1QL1, DENND2A, DUSP11, JADE1, COL16A1, TMEM209, RAP1GAP, SUGP2, STAG1, ME1, MSANTD3-TMEFF1, SERPINF1, AHDC1, MRPS5, JCHAIN, RSPO3, GNE, DBP, RGCC, DDAH1, KIF12, FKBP5, KLF2, ACAD11, RASGEF1A, WNK4, GNAQ, MGP, WDR62, GAB3, PIGW, NOS1AP, RAP2C, GLT8D1, SIRT4, SEMA3C, SH2D4B, OCIAD2, CAMK2A, CCNB3, TTF2, CCDC184, ARL4A, ARHGEF26, ST3GAL6, SLC8A3, ZBTB7C, SRC, PTPN5, CLCA1, XPR1, BARX1, OVOL1, ETV1, TARS3, IL17RB, RTN4RL2, MEGF6, B4GALT5, PKLR, DDX60, MME, CD44, UCHL3, SDF2L1, DCLK1, BCAS1, LNX1, KRT13, S100A14, HDAC9, DES, EFNB1, CCL3L1, ULK3, IRAG1, GALNT7, ZNF132, TSKU, FAM120C, ZNF527, TCF7L1, COL12A1, HSF4, NT5E, SLAIN1, QRSL1, SYNDIG1, PDSS1, IL20RB, RMND5A, ITM2A, NHSL1, TNC, ENTPD6, ALKBH5, STARD4, ELAPOR2, PLEKHG2, PRTG, SOCS4, GOLGA3, UIMC1, TMEM9, TUBA8, CAPG, TUSC1, TTC39C, DEAF1, SLC35B1, MMAB, PMF1, GPD1L, SQSTM1, CACNB1, FLVCR1, PTCH2, ZFHX4, CASP7, LEMD2, FOXRED2, MARCO, UNC5CL, STX1B, ABTB2, SPON2, RIN1, FDPS, MCTP1, PRKD1, INKA2, MYBL2, GTPBP1, HES7, SHC3, CMPK2, ARL8A, STX11, PTGS2, C9orf152, MPP2, TIGAR, RIGI, MCTP2, CITED2, TMC6, MOXD1, GPR157, HAS3, SPIN3, RNF43, TRNP1, MASP2, NIBAN1, HNRNPA2B1, RHBDL2, SNN, FHL2, VGF, GCC1, SELENOI, MAST3, FBLN7, TMEM140, DZIP1L, ISYNA1, SFPQ, GLYR1, BMAL1, TNFAIP6, LYZ, MRPS22, CGNL1, EML4, ELOVL1, RAB15, BARX2, TUBGCP4, NT5DC3, HSPB6, ARHGDIB, LEMD3, SELENBP1, TBC1D1, SNAI2, KDM7A, COLGALT2, THY1, LMO1, CLIP3, KCNMB4, DISP2, LMNB1, SEMA3D, HNRNPM, NID1, SMYD5, TMEM151A, SPX, EXD1, MEIS1, TSNAX, WNT16, RUSC2, UBE2C, ADPRH, LRRC2, COL8A1, SMARCD3, AK1, C6, SOD3, SERPINB8, FEZ1, ENTREP1, DCLK3, SPRED2, PRPS1L1, MT1A, PCDH12, RARB, HACD2, SYNGR3, EFEMP1, CTC1, CALHM2, AHRR, RUNX1T1, ENDOD1, ZIC2, SRSF2, PSAT1, LRP3, PHTF1, RARRES2, SLC25A40, UCHL1, WDR6, ZNF346, WFS1, LRRC15, NOVA1, ZDHHC14, CRYBG1, MTERF3, RUBCNL, CDKN2D, MECP2, DNAI7, PLAG1, CPQ, NMI, P4HA2, UPF3A, TMEM107, CAMKK1, GAP43, TCAF1, STARD10, FABP5, LONRF2, CRY2, MX1, CNN1, PCSK5, FST, PPP1R14A, BOK, COL1A1, NELL2, RARRES1, SAMD14, APBB1IP, CHRDL1, SIX2, VIT, AKR1D1, TEPSIN, ISG15, AP3M2, FGF11, TIPE3, SHISA8, FGFR4, RCOR2, ARHGEF10, ARHGEF3, ESYT3, LCLAT1, DNAJC24, OSR1, CDO1, BGN, SIX1, GPATCH4, ROR2, CPXM1, ZMIZ1, RUNX1, ERRFI1, CCL20, LRR1, SBSPON, NOCT, PARVB, GAA, NECTIN1, SMPD2, CAST, VMP1, MMP19, CILP2, MICAL2, ADIRF, IFITM10, SEPTIN3, LRRC75A, PAM, TEF, PIGQ, SSPN, PDE3A, RERG, RNF125, KCNN4, MAT2A, LOXL3, EIF2AK2, TTC29, BCORL1, NCKIPSD, NT5C2, TIMP3, CADPS2, SFMBT1, RNF182, LRRC9, RAB23, PPP1R3D, C5, VEZT, PDGFA, LARGE2, CPM, AP1S2, KCNA7, FBXW8, ACSS2, MCM8, PHLDA2, BHLHA15, BABAM2, LAYN, EPHB1, PLPP7, MYEF2, MAPK15, CDC23, PACSIN1, FUT4, GPR84, PPM1H, CCDC24, PALM2AKAP2, LITAF, ABRAXAS1, STAC2, NUCB1, OAF, SETD4, LBX2, RASL11B, MCOLN3, MCF2L2, MYSM1, MRPL58, KCTD16, PIM3, GPX8, TMEM54, MSMO1, GIP, CHI3L1, SPINK6, HOXD13, GLYCTK, PLD2, POLR3G, SLC2A8, AFF2, PCDH18, F7, APLP2, TRMO, ESPN, PLSCR4, FAHD1, INHBA, NFE2, SLC39A11, SPINT1, ME3, RAMP1, ADAMTSL2, GLI1, HOXA10, MRPS18C, POR, PTPRD, CSDC2, PM20D2, CLK1, EMILIN1, EVI2B, SYNE2, APOBEC3B, EBP, ANGPT1, KIF26B, PAQR8, NID2, CRABP2, SLC1A2, RHOF, PTGFR, TRMT11, SLC17A7, RAP2A, CSPG5, WHRN, WAS, ST3GAL5, ZDHHC23, MEIS2, ITIH5, AIMP2, FMO4, MAPRE3, TP53RK, RPS6KA5, OSMR, SFXN3, ALPK3, DSC3, KCNA1, SLC7A11, PRDX6, NLGN3, RCCD1, DPP3, PTGES, DDIT4, CHN2, RERE, TMEM185B, SNX25, CHADL, ADM, ZDHHC21, ARHGEF25, ZC3H6, TNFRSF13C, WRN, SMURF1, OSBPL3, TMEM74, EVA1A, ISLR, UBALD2, PLPP6, B3GNT2, SHISA3, TRIB2, TSPAN2, DAPK1, PFAS, AHR, PHKG2, OSBPL5, CLEC14A, RSAD2, POLR3E, CTF1, TUT1, DOK6, ARMC5, SGCG, TRPS1, CIP2A, STK39, SYDE2, LRFN3, BCLAF1, YES1, KCNA5, TLE4, NPAS1, GALNT18, DCLK2, JAZF1, PTPN18, PIP4P2, PKP3, PLA2G4A, KBTBD11, UBE2L6, ENPEP, NR1D1, BTBD16, BIN1, SIPA1L1, ARMH4, F13A1, ACTB, OSTM1, PSRC1, TRMT2B, LAMB2, TFR2, CKAP5, NDE1, DUSP1, JCAD, PTP4A3, LBR, TMEM254, ADGRB2, BOC, VCPKMT, RGS8, A4GALT, PPP1R14B, MCM7, CHMP4C, USO1, MLKL, SH2D5, CACNA1C, CHRNE, CREBZF, BEND7, SPATA6, BNIP3, HHIP, PKNOX2, EPHX2, THSD7A, ARG1, FAM161B, SLC7A2, SLIT3, OCLN, KIF24, SLC67A1, GPC1, WIPF1, SLC4A3, NCBP1, TNFRSF19, TNFRSF6B, STXBP1, NUAK1, FAM13B, SEC24D, TLE3, MR1, C1R, EI24, SOCS1, IKBKE, REXO4, CASP8, RSPO2, HARBI1, TRDMT1, TMEM98, DUSP15, CACNB3, SSC5D, DLG3, GK5, ADGRB1, RPGRIP1L, EXTL2, TRIM47, RNF150, GEM, PDK4, ITGA9, OTUD3, CLSTN3, TPT1, CPAMD8, SPTBN1, TSC22D1, ALDH4A1, DCBLD1, EXOSC5, ABCD2, MSC, CST7, SYNGR1, SRSF5, IPPK, POU2AF3, KCNN1, PLXDC2, NANOS1, ZNF567, TTC39A, MMP12, SEMA4D, CEP85, TRIM25, FAM180A, TSLIG3C, PIK3R1, NDNF, PLBD2, NDUFAF6, DDX5, TTYH3, SLC6A12, DRC8, CDCP1, PPP1R14C, ATP9A, DNAJA4, PSPC1, NOD2, FAM110B, SEMA7A, SORCS2, NDRG4, MVK, RIIAD1, ALDH16A1, ITPR2, PRP4K, COL27A1, LCMT2, RHPN2, ENG, SLC20A1, MEF2C, GPR180, TBX15, LRRN3, RND2, DKKL1, ROGDI, PNP, OGFR, SERPINB5, ZNF70, PLEK, HFE, TMEM135, SEPTIN11, CD68, NNAT
